Paper: PMC8967035 (part 9 of 10)
Source: Rummagene, which extracts columns of genes from supplementary tables. Genes are given as human symbols even where the study used another organism, and not in the table's order.

Column: pone.0262378.s009.xlsx-50_nM_ful_down-ZR751
Caption: RNA-seq differential expression data for MCF7, T47D, and ZR751 cells treated with CPI-1612, Fulvestrant, or combination.Source data for S3A Fig.(XLSX)  Click here for additional data file
Genes (1639): A4GALT, ABAT, ABCA1, ABCA12, ABCB9, ABCC12, ABCC2, ABCC3, ABCC5, ABCG1, ABHD11, ABHD17C, ABTB2, ACACB, ACKR3, ACOT6, ACOX2, ACSL3, ACSS1, ACTL10, ADA2, ADAM15, ADAM19, ADAMTS1, ADAMTS15, ADCY6, ADCY9, ADD3, ADGRF1, ADGRF4, ADGRG1, ADGRG6, ADGRL2, ADH1C, ADM, ADORA2A, ADORA2B, ADRA2A, ADSS2, AEN, AFAP1L2, AGR3, AGRN, AHDC1, AHNAK, AHR, AHRR, AJUBA, AKAP1, AKR1C2, AKR7L, AKT3, ALCAM, ALDH3B1, ALDH3B2, ALOX5, AMER1, AMIGO2, AMOT, AMOTL1, AMOTL2, AMZ1, ANGPTL4, ANK3, ANKRD13B, ANKRD22, ANKRD30B, ANKRD33B, ANKRD34A, ANKRD50, AOPEP, AP1S3, APBB2, APOBR, APOL2, APOL3, APOL6, AQP3, AR, ARF6, ARFGEF3, ARHGAP10, ARHGAP12, ARHGAP24, ARHGAP27, ARHGAP29, ARHGAP30, ARHGAP32, ARHGAP35, ARHGAP40, ARHGAP8, ARHGEF10L, ARHGEF2, ARHGEF28, ARHGEF3, ARHGEF37, ARHGEF38, ARHGEF6, ARID3A, ARID5A, ARID5B, ARL4A, ARL6IP5, ARRB1, ARRDC1, ASAP3, ASB13, ASIC2, ATOH8, ATOSA, ATP13A4, ATP13A5, ATP1B1, ATP2A3, ATP6V0A4, ATP8A1, ATP8B1, ATXN1, AUTS2, AVPI1, AWAT2, AXIN2, B3GNT3, B3GNT8, B4GALNT2, B4GALNT3, B4GALT1, BAG1, BAG3, BAHCC1, BAIAP2L1, BAMBI, BANK1, BASP1, BATF, BBC3, BCAR1, BCAR3, BCAS1, BCAS4, BCL11B, BCL2, BCL2L1, BCL2L11, BCL3, BCL6, BCL9L, BCOR, BDKRB2, BDNF, BEND3, BHLHE40, BHLHE41, BICDL2, BIK, BIRC3, BKGD, BLK, BLNK, BMF, BMP3, BMP4, BMPR1B, BPIFA2, BRINP3, BTG1, BZW2, C14orf132, C15orf62, C1QTNF6, C1orf116, C1orf21, C1orf226, C2CD2, C2CD2L, C2CD4A, C2CD4D, C2orf72, C5AR1, C5AR2, C6orf132, C6orf141, C9orf152, CA12, CA2, CA8, CAB39L, CABLES1, CACNA1H, CACNB3, CACNG4, CALHM2, CALML5, CAMK2N1, CAMKK1, CAMSAP3, CANT1, CAPN2, CAPN8, CAPN9, CAPS, CARD10, CARD14, CASKIN2, CASP7, CASP8, CASTOR1, CASZ1, CBFA2T3, CBLC, CBLN2, CBR3, CBX2, CBX4, CCDC120, CCDC125, CCDC152, CCDC170, CCDC178, CCDC6, CCDC85A, CCDC85C, CCDC88C, CCDC9B, CCL28, CCND1, CCNG2, CCNJL, CCNO, CCR1, CD14, CD24, CD36, CD55, CDC25B, CDC42EP1, CDC42EP2, CDC42EP3, CDC42EP4, CDH1, CDH3, CDK6, CDKN1A, CDKN1B, CDR2L, CDV3, CDYL2, CEACAM5, CEACAM7, CEBPA, CEBPB, CEBPD, CECR2, CELSR2, CEMIP2, CERK, CFAP45, CFAP74, CFB, CGN, CHML, CHRM1, CHST15, CIITA, CIMAP3, CISH, CITED2, CITED4, CLCF1, CLDN1, CLDN2, CLDN3, CLDN4, CLDN8, CLEC2D, CLEC3A, CLIC3, CLIC6, CLIP4, CLMB, CLMN, CLN3, CLUH, CMBL, CMPK2, CMTM8, CNN2, CNN3, CNNM1, CNOT12, CNTN3, COBL, COL4A2, COL4A3, COL9A2, COMT, COMTD1, CORO1A, CORO2A, CPAMD8, CPEB1, CPEB2, CPT1A, CRACDL, CRACR2B, CREB3L1, CREB3L4, CRIM1, CRIP2, CRISPLD2, CRYBG1, CRYBG2, CSGALNACT1, CSPG4, CSRNP1, CTBP2, CTDSP1, CTDSP2, CTDSPL, CUEDC1, CXCL12, CXCR4, CXXC4, CXXC5, CYB561, CYBRD1, CYP1A1, CYP1B1, CYP2B6, CYP39A1, CYP4B1, CYRIA, CYRIB, CYS1, CYSRT1, DAB2, DACH1, DAGLA, DAPK1, DBN1, DBP, DCAF4, DCPH1, DDB2, DDC, DDI2, DDIT4, DDR1, DEGS1, DEGS2, DENND11, DENND2D, DEPTOR, DGKD, DHCR24, DHRS2, DHRS3, DIO2, DKK1, DLG3, DLG5, DLL1, DLX1, DLX2, DMD, DMPK, DNAH11, DNMBP, DOCK2, DOCK4, DOCK5, DOK7, DOP1B, DRAM1, DSCAM, DSCAML1, DSP, DTX4, DUSP14, DUSP16, DUSP4, DUSP5, DUSP8, E2F5, ECE1, EDA2R, EDARADD, EDN1, EDN2, EEF2K, EEIG1, EFEMP1, EFHD1, EFNA1, EFNA3, EFNA4, EFNA5, EFR3B, EGLN2, EGLN3, EGR3, EHD1, EHD2, EHF, EID3, ELF1, ELF3, ELF5, ELL2, ELL3, ELOVL2, ELP2, EMP2, ENAH, ENC1, ENG, ENPP1, ENTPD6, EPAS1, EPB41L1, EPB41L5, EPHA2, EPHA4, EPHB3, EPHB4, EPN3, EPPK1, EPS15, EPS8L1, EPS8L2, ERBB2, ERBB3, ERF, ERP27, ERRFI1, ESPN, ESR1, ESRP1, ESRP2, ESRRA, ESRRG, ETS2, ETV6, EVA1C, EVPLL, EXPH5, EXT1, EYA2, EZR, F12, F7, FADS1, FAM107B, FAM110A, FAM110C, FAM13A, FAM167A, FAM174B, FAM184B, FAM20C, FAM241A, FAM53B, FASN, FBLN5, FBXL16, FBXO32, FBXW10B, FDFT1, FGD3, FGD6, FGFR2, FGFR4, FHDC1, FHL2, FHOD1, FJX1, FLII, FLNB, FLRT3, FLT3, FMN1, FN1, FNBP1L, FNDC3B, FOSL2, FOXA1, FOXA3, FOXD4L4, FOXI1, FOXN3, FOXO6, FOXP1, FOXP4, FPGS, FRAT1, FRAT2, FREM2, FRK, FRMD4A, FRMPD3, FSTL4, FUT3, FUT8, FUT9, FZD4, GAB1, GAB2, GABARAPL1, GADD45B, GADD45G, GALNT10, GALNT12, GALNT14, GALNT6, GALNT7, GAREM1, GAS2L1, GASK1B, GATA3, GBP2, GBP3, GCLC, GCNT1, GDF15, GGT6, GHR, GLIS2, GLUD2, GLUL, GLYATL3, GNA14, GNB1L, GNL3, GOLGA7B, GPAT3, GPD1L, GPR139, GPR141, GPR157, GPR158, GPR39, GPR68, GPR87, GPRC5A, GPRC5C, GPRIN3, GPX2, GRAMD1A, GRAMD1B, GRB10, GRB7, GREB1, GREP1, GRHL1, GRHL2, GRHL3, GRIN2B, GRPR, GSDMB, GSDMC, GSE1, GSTA2, GTF2E1, GTF2IRD1, GUCY1A1, GUCY1A2, GULP1, H3C10, H3C13, H4C16, HCAR1, HDAC11, HDAC5, HDAC9, HEATR4, HEG1, HERPUD1, HES1, HES7, HEY2, HGD, HID1, HILPDA, HIVEP1, HIVEP2, HIVEP3, HK1, HK2, HMGCS2, HMOX1, HNF4G, HOXC10, HOXC11, HOXC12, HOXC13, HOXC4, HOXC6, HOXC8, HR, HRH1, HS3ST3A1, HS3ST3B1, HS3ST6, HSBP1L1, HSD11B2, HSD17B2, HSH2D, HSPA1L, HSPB8, HSPG2, HTR1D, ICAM5, ICOSLG, ID1, ID2, ID3, IER2, IER3, IER5L, IFIH1, IGF1R, IGF2BP2, IGFBP4, IGFBP5, IGSF22, IGSF3, IGSF9, IKZF2, IL12A, IL17RE, IL18, IL1R1, IL20, IL20RA, IL27, IL4R, IL6R, IL6ST, IMPDH1, INAVA, INF2, INHBB, INPP4B, INPP5D, INPP5J, IQANK1, IQCE, IQCJ-SCHIP1, IRF1, IRF2, IRF2BP2, IRF2BPL, IRS1, IRS2, IRX3, IRX5, IRX6, ISG20, ITGA2, ITGA5, ITGA6, ITGAL, ITGAM, ITGB4, ITGB5, ITGB6, ITGB7, ITPK1, ITPKC, ITPR1, ITPR2, ITPRIPL2, IVL, IYD, JADE2, JAG2, JARID2, JAZF1, JDP2, JPH1, JPH3, JUNB, JUP, KALRN, KANTR, KAT6B, KCNC3, KCNE4, KCNF1, KCNH1, KCNJ11, KCNK1, KCNK2, KCNK5, KCNK6, KCNN4, KCNQ3, KCNS3, KCTD1, KCTD15, KCTD6, KDM2A, KDM6B, KDM7A, KHNYN, KIAA0040, KIAA0319, KIAA0513, KIAA1217, KIAA1549, KIAA1671, KIF13B, KIF16B, KIF26B, KIF5C, KIFC3, KITLG, KL, KLF10, KLF11, KLF12, KLF13, KLF16, KLF3, KLF4, KLF5, KLF6, KLF7, KLF9, KLHDC7A, KLHL13, KLHL38, KLK4, KLLN, KLRG2, KMO, KMT5C, KREMEN2, KRT15, KRT16, KRT18, KRT19, KRT23, KRT4, KRT8, KRT80, KRTAP5-1, KY, KYNU, LAD1, LAMA2, LAMA5, LARGE1, LASP1, LASP1NB, LBHD1, LCP1, LDAF1, LDLR, LDLRAD2, LDLRAD4, LENG9, LFNG, LGR4, LHFPL2, LHX1, LHX4, LIMK2, LIN7A, LIPH, LIPM, LITAF, LMCD1, LMNA, LMO3, LMO4, LMO7, LMTK3, LMX1B, LNX1, LPAR1, LPAR3, LRATD1, LRATD2, LRFN4, LRIG1, LRP10, LRP8, LRRC31, LRRC52, LRRC56, LRRFIP1, LRRK2, LRRN2, LRTM2, LTBP3, LURAP1L, LYPD1, LYPD3, LYPD6, LYPD6B, LYZL2, LZTS2, MAB21L4, MACC1, MACIR, MAFF, MAFK, MAGI1, MAGI3, MAML2, MAML3, MAP3K1, MAP3K14, MAP3K5, MAP7D1, MAPKAPK2, MARCKS, MARK1, MARVELD3, MAT2A, MB, MB21D2, MBNL2, MBOAT1, MBP, MCIDAS, MCTS2, MEAK7, MECOM, MED13L, MEF2D, MET, METRNL, MFNG, MFSD2A, MGAM, MGAT4A, MGLL, MIA2, MID1, MID1IP1, MIDEAS, MIDN, MISP, MISP3, MLLT6, MLPH, MMP9, MMRN2, MNT, MOB3B, MPHOSPH6, MPP3, MPP7, MPPED1, MPPED2, MPZL2, MREG, MROH6, MST1R, MSX2, MTA3, MTSS2, MTUS1, MUC5B, MXRA5, MYADM, MYB, MYC, MYCBPAP, MYCN, MYEOV, MYLIP, MYLK2, MYO10, MYO16, MYO1B, MYORG, MYPN, MYRFL, MZB1, N4BP3, NACC2, NAIP, NAMPT, NANOGP8, NANOS1, NANS, NAV1, NBEAL2, NBPF14, NCCRP1, NCF4, NCMAP, NCOR2, NDRG1, NDST1, NEBL, NECTIN1, NECTIN2, NECTIN4, NEDD4L, NEDD9, NEK6, NEK8, NFATC4, NFE2L2, NFIA, NFIB, NFKBIZ, NHERF1, NHERF2, NHS, NHSL1, NHSL3, NIBAN2, NINJ1, NKAIN1, NLRP2, NOD2, NOG, NOL3, NOL4L, NOP16, NOS1AP, NOTCH1, NOTCH3, NPEPPS, NPR3, NPY5R, NR1D1, NR1D2, NR1H3, NR2F1, NR2F2, NR2F6, NR3C1, NR6A1, NRCAM, NREP, NRIP1, NRL, NRP1, NT5C2, NTN1, NTN4, NUAK2, NUDT4, NUMBL, NUPR1, NVL, NXNL2, NXPH3, NYNRIN, OAS1, ODC1, OLR1, OPN3, OR1I1, OR2A5, OSBPL10, OSBPL7, OSGIN1, OSR2, OTOGL, OTOR, OVGP1, OVOL2, OXGR1, OXTR, P2RY2, P2RY6, PABPN1L, PACSIN3, PAK4, PALM2AKAP2, PALM3, PALMD, PANK3, PAPSS2, PAQR4, PAQR7, PARD6B, PARP9, PATJ, PATZ1, PAWR, PAX9, PBX1, PCDH1, PCDH10, PCDH17, PCDH19, PCDH7, PCED1B, PCF11, PCMTD1, PDCD4, PDE10A, PDE4D, PDGFB, PDGFC, PDLIM5, PDZD2, PDZRN3, PER1, PER2, PERM1, PEX11A, PFKFB3, PGCKA1, PGM5, PGR, PGRMC2, PHEX, PHF20, PHF23, PHLDA1, PHLDA2, PHLDB1, PHLDB2, PHLPP1, PIK3C2B, PIK3IP1, PIK3R1, PIK3R3, PIM3, PITPNM1, PITPNM3, PITX1, PKD1L2, PKIA, PKIB, PKP1, PKP3, PLA2G4F, PLAAT2, PLAAT4, PLCB4, PLCD3, PLCE1, PLCH1, PLCH2, PLEC, PLEKHA6, PLEKHA7, PLEKHF1, PLEKHF2, PLEKHG2, PLEKHG6, PLEKHH3, PLEKHN1, PLEKHS1, PLK2, PLLP, PLPP2, PLPP3, PLXNA4, PLXNB1, PLXNB2, PLXND1, PMEPA1, POLR3C, POU2AF3, POU2F3, PPARGC1B, PPFIA3, PPFIBP2, PPL, PPM1H, PPP1R13L, PPP1R3B, PPP1R3D, PPP1R9B, PPP2R2C, PPP2R3A, PPP3CA, PPT1, PRAG1, PRAME, PRDM6, PREX1, PRKCD, PRKN, PRLR, PRMT2IP, PROB1, PRODH, PROSER2, PRR15, PRR15L, PRR5, PRRT1B, PRRT2, PRRT3, PRSS22, PRSS8, PRXL2B, PSAPL1, PSCA, PSD3, PSD4, PSG4, PSG5, PSTPIP2, PTAFR, PTCHD1, PTGES, PTK6, PTP4A2, PTPN12, PTPN13, PTPN14, PTPRH, PTPRJ, PTPRU, PUS10, PWWP2B, PXK, PXMP4, PXN, PYCARD, PYGM, QKI, RAB11FIP1, RAB11FIP4, RAB15, RAB17, RAB20, RAB26, RAB27B, RAB30, RAB31, RAB3D, RAB40C, RAB43, RAB7B, RABEP1, RABL3, RAI1, RALGPS2, RAP1GAP, RAP2C, RAPGEF3, RAPGEF5, RAPGEF6, RAPGEFL1, RAPH1, RARA, RARG, RASA3, RASAL1, RASD2, RASEF, RASGEF1A, RASSF10, RASSF3, RASSF7, RBBP8, RBBP8NL, RBM20, RBM24, RBM44, RBM47, RBPMS, RCAN1, RCAN3, RCC2, RDH13, REC8, REL, REPIN1, RERE, RERG, RETREG1, RFLNA, RFX5, RGL2, RGMB, RGS16, RHBDF1, RHBDL2, RHOB, RHOBTB1, RHOBTB3, RHOH, RHOV, RHPN2, RIN1, RIN2, RIPOR1, RIPOR2, RIPOR3, RMND1, RMND5A, RND1, RND3, RNF103, RNF125, RNF128, RNF144B, RNF145, RNF152, RNF207, RNF213, RNF222, RNF223, RNF39, RNF43, RNF44, RORC, RPS6KA5, RREB1, RRS1, RTKN, RTL10, RTN4RL1, RTN4RL2, RUFY3, RUNX1, RXRA, S100A4, S1PR3, S1PR5, SACK1B, SACK1H, SAMD11, SAMD14, SAPCD2, SASH1, SAT1, SATB1, SBK3, SBNO2, SCD, SCIN, SCNN1A, SCNN1G, SDC1, SDC4, SDR16C5, SECTM1, SELENBP1, SELENOP, SEMA3C, SEMA3E, SEMA3F, SEMA4C, SEMA7A, SERINC5, SERPINB2, SERPINE1, SERTAD2, SERTAD3, SERTAD4, SETBP1, SFN, SGMS1, SGPP1, SH2D3A, SH2D4A, SH3BP4, SH3BP5, SH3PXD2A, SH3RF1, SH3RF2, SH3TC1, SH3TC2, SHANK2, SHB, SHISA2, SHISA6, SHLD2, SHOC2, SHROOM2, SHROOM3, SIAH2, SIDT1, SIK3, SIPA1L3, SIX4, SIX5, SKIL, SLC11A2, SLC16A3, SLC16A6, SLC1A2, SLC1A5, SLC22A23, SLC22A5, SLC25A18, SLC25A29, SLC29A2, SLC29A3, SLC2A1, SLC2A10, SLC2A14, SLC2A3, SLC2A4, SLC34A2, SLC35A1, SLC35D4, SLC38A1, SLC38A2, SLC40A1, SLC41A2, SLC43A2, SLC44A2, SLC45A3, SLC4A8, SLC52A3, SLC5A6, SLC6A6, SLC6A9, SLC7A11, SLC7A2, SLC7A5, SLC7A6, SLC9A1, SLC9A2, SLCO4A1, SLFN5, SLITRK6, SMAD3, SMAD6, SMAD7, SMAGP, SMIM14, SMIM5, SMOC1, SNAPC2, SNX24, SOCS2, SOCS3, SORBS2, SOSTDC1, SOX12, SOX13, SOX2, SOX4, SOX9, SP6, SPACA6, SPATA13, SPDEF, SPINT1, SPIRE2, SPNS2, SPOPL, SPRY1, SPSB1, SPTBN2, SPTLC2, SPTSSA, SPTSSB, SQOR, SQSTM1, SRARP, SREBF1, SRGAP1, SRMS, SRXN1, SSH3, SSTR2, ST3GAL1, ST3GAL4, ST3GAL5, ST6GAL1, ST6GALNAC2, ST6GALNAC4, ST8SIA1, STARD10, STARD13, STARD4, STAT6, STC1, STC2, STEAP3, STEAP4, STK38L, STMND1, STOM, STON1, STX3, SULT2B1, SUSD3, SUSD6, SYBU, SYDE2, SYNC, SYNGR3, SYT1, SYT12, SYT15, SYT16, SYT17, SYT7, SYTL1, SYTL2, SYTL3, SYTL5, TACC1, TACSTD2, TANC2, TAOK3, TBATA, TBC1D2, TBC1D30, TBC1D3L, TBC1D4, TBC1D9, TBL1X, TBL1XR1, TC2N, TCAF2, TCEA3, TCF7L1, TCF7L2, TDO2, TEAD1, TEAD3, TEAD4, TENM2, TENT5A, TENT5B, TENT5C, TET3, TEX35, TFAP2A, TFAP2B, TFAP2C, TFAP4, TGFB2, TGFB3, TGFBR2, TGFBR3, TGIF1, TGIF2, TGM1, TH, THBD, THBS1, THRA, THRB, THRSP, THSD7A, TINCR, TJP2, TJP3, TLCD1, TLE1, TLE3, TLE6, TLL1, TM4SF1, TMC5, TMC6, TMC7, TMCC3, TMEM131L, TMEM132A, TMEM135, TMEM139, TMEM164, TMEM165, TMEM184A, TMEM184B, TMEM210, TMEM229B, TMEM265, TMEM267, TMEM268, TMEM37, TMEM40, TMEM45B, TMEM51, TMEM63A, TMEM86A, TMPRSS13, TMPRSS2, TMPRSS3, TMTC1, TMTC2, TNFRSF12A, TNFRSF1A, TNFRSF21, TNFSF10, TNFSF15, TNIK, TNK2, TNNI2, TNRC18, TNS3, TNS4, TOB1, TOX3, TP53I11, TP53INP2, TP63, TPBG, TPCN1, TPD52L1, TPO, TPRG1, TPRN, TRAF3IP2, TRAF4, TRAF5, TRERF1, TREX1, TRIB1, TRIB2, TRIB3, TRIL, TRIM14, TRIM16, TRIM27, TRIM3, TRIM47, TRIM55, TRIM71, TRIM8, TRIM9, TRIML2, TRIP10, TRIP6, TRPM4, TRPS1, TRPV6, TSC22D1, TSC22D3, TSKU, TSPAN12, TSPAN14, TSPAN15, TSPAN5, TSPAN9, TTC39A, TTC39C, TTC6, TTC7A, TTC9, TUFT1, TULP4, TXNRD1, UAP1L1, UBE2G1, UBE2QL1, UBL3, UBL4A, UBTD1, UBTD2, UGCG, UNC13D, UNC5A, UNC5B, UNC5C, UPK2, USP25, USP3, USP53, UST, VASN, VASP, VAT1L, VAV3, VDR, VEGFA, VEGFC, VEPH1, VGLL1, VIPR1, VOPP1, VPS37B, VPS37C, VSIG10, VTCN1, VWA2, VWA7, VWF, VXN, WFS1, WNT10B, WNT4, WNT5A, WNT6, WNT7B, WNT9A, WWC1, WWC2, WWC3, WWP1, XBP1, XKRX, XYLT1, YAP1, YPEL3, ZBTB10, ZBTB2, ZBTB42, ZBTB7A, ZBTB7B, ZBTB7C, ZC3H12A, ZC3H4, ZCCHC2, ZFAND5, ZFHX3, ZFP36L1, ZFP36L2, ZHX2, ZMAT4, ZMIZ1, ZNF217, ZNF296, ZNF385A, ZNF395, ZNF444, ZNF462, ZNF467, ZNF469, ZNF488, ZNF516, ZNF521, ZNF552, ZNF598, ZNF608, ZNF703, ZNF704, ZNF710, ZNF750, ZNF827, ZNF860, ZNFX1, ZNRF1, ZNRF2, ZP2, ZSWIM4

Column: pone.0262378.s009.xlsx-50_nM_ful_up-MCF7
Caption: RNA-seq differential expression data for MCF7, T47D, and ZR751 cells treated with CPI-1612, Fulvestrant, or combination.Source data for S3A Fig.(XLSX)  Click here for additional data file
Genes (992): AASDH, AASS, ABCB1, ABCC6, ABHD3, ACTRT3, ADAMTS15, ADAP2, ADPRH, AHNAK2, AKAP5, ALDH8A1, ALG10B, ALS2, AMACR, AMIGO3, ANKAR, ANKDD1A, ANKHD1-EIF4EBP3, ANKRA2, ANKRD42, ANO2, AP3B2, AP5S1, APBB1, APC, ARG2, ARHGAP26, ARHGAP44, ARID3B, ARK2N, ARL13B, ARL4D, ARL6, ARMCX1, ARMCX2, AS3MT, ASAH2B, ASB8, ASF1B, ASNS, ASPG, ASPHD2, ASPM, ATAD2, ATG14, ATG2A, ATG4A, ATOH7, ATP10D, ATP1A3, ATP1B2, ATP6V1B2, AZIN2, B3GAT2, B3GLCT, B3GNT4, B4GALT6, BAIAP3, BATF2, BBS10, BBS12, BBS5, BBS7, BBS9, BCORL1, BET1, BEX2, BEX4, BEX5, BIN2, BIRC2, BPGM, BRIP1, BSN, BTBD10, BTG3, BTN2A1, BTN2A2, BTN3A1, C12orf60, C18orf54, C1GALT1C1L, C1QL4, C1orf115, C1orf56, C3orf80, C8orf76, C9orf72, CACNA1G, CACNA2D2, CAGE1, CALCRL, CAMK1, CAND2, CAPRIN2, CASP8AP2, CASQ2, CCBE1, CCDC117, CCDC121, CCDC126, CCDC136, CCDC15, CCDC150, CCDC163, CCDC171, CCDC28A, CCDC69, CCDC71L, CCDC82, CCDC88A, CCDC97, CCNDBP1, CCNE2, CCP110, CD72, CD83, CDADC1, CDC14B, CDC5L, CDC6, CDH15, CDIN1, CDK5R2, CDKL3, CDKL5, CDKN2D, CDRT4, CEP128, CEP19, CEP44, CEP57L1, CEP89, CEP97, CES3, CFAP184, CFAP20, CFAP210, CFAP263, CFAP69, CFL2, CGAS, CGRRF1, CHCHD7, CHIC2, CHM, CHRM3, CHRNB1, CHST10, CHUK, CIRSR, CKAP2, CKAP2L, CLCN4, CLDN12, CLDND1, CLEC18B, CLGN, CLIP2, CLSPN, CLTCL1, CMTM3, CNNM2, CNTNAP2, COMMD2, COQ10A, COQ10B, CPEB4, CPM, CPOX, CRADD, CREBRF, CRYBG3, CRYZL2P-SEC16B, CSGALNACT2, CSNK1G1, CSRNP2, CSRP2, CTH, CTSO, CWC22, CWF19L2, CXADR, CYLD, CYP2C8, CYP2U1, CYTH3, DCHS2, DCLRE1A, DCLRE1B, DCP1A, DDN, DDX59, DENND2C, DENND3, DEPDC7, DHDH, DHFR2, DISP1, DIXDC1, DLK2, DLL4, DMBX1, DMRT2, DNAAF11, DNAAF4, DNAJB4, DNAJB5, DNAJC24, DNAJC6, DNAL4, DOLPP1, DPF1, DPF3, DPYSL2, DPYSL3, DPYSL4, DQX1, DRP2, DSE, DSEL, DSN1, DTL, DTWD1, DTWD2, DTX2, DUSP18, DUSP19, DUX4, DYNC2LI1, DYRK3, DZANK1, DZIP1L, E2F7, EAF2, EBF3, EFCAB6, EFCAB7, EFNB1, EGR1, EHD2, EHD3, EHHADH, EID2B, EIF5A2, ELFN1, ELL2, ELMOD3, ELOVL3, ELOVL4, ELOVL7, EMILIN2, ENOX2, ENPP4, ENTPD7, EOGT, EOMES, EPC1, EPDR1, ERCC6, ERCC6L, ERMARD, ERO1B, ESAM, ESCO2, ETFDH, ETV5, EVA1B, EXO1, EXO5, EXOG, EXOSC9, EXT1, EXTL3, FA2H, FAAP24, FAM111B, FAM117A, FAM124A, FAM13A, FAM161B, FAM184A, FAM220A, FAM221A, FAM222A, FAM229B, FAM241B, FAM78A, FAM78B, FBF1, FBN1, FBXL3, FBXO3, FBXO33, FBXO38, FBXO43, FBXO48, FBXO6, FCGR1A, FEZF1, FGD1, FIGNL1, FKBP1B, FLT4, FNIP2, FOXD3, FOXI3, FOXO1, FPGT, FRMD5, FRS3, FSCN1, FYN, FZD9, GALC, GARRE1, GAS2, GBX2, GCA, GCNT1, GCNT3, GDPD1, GFI1, GFPT2, GGACT, GGN, GIT2, GJA3, GLB1L, GLDC, GLIPR2, GLRX, GLYAT, GMCL1, GNE, GOLGA6A, GOLGA8N, GOLGA8R, GPAM, GPATCH11, GPR176, GPRASP2, GPRASP3, GPX8, GRAMD1C, GRIK4, GRK5, GRM2, GSTM2, GTF2B, GTF3C3, GUCA1B, H3C14, H4C14, HAL, HAP1, HAS3, HAUS3, HBEGF, HELQ, HELZ2, HEXIM1, HEYL, HHAT, HOXA11, HOXA13, HOXA5, HOXA6, HOXA7, HOXB13, HOXD1, HPF1, HRH2, HSD17B11, HSF2, HSPA12A, HSPA13, HSPA2, HUS1, HYCC1, HYCC2, IFI27L1, IFIT5, IFT172, IFT56, IFT70A, IFTAP, IL11RA, IL16, IL17RD, IL18, ILDR2, IMMP1L, IMPA1, ING3, INPP1, INPP5E, INTS15, INTU, IQCC, IRAK2, IRF7, ISL2, IZUMO4, JUN, KATNAL1, KATNAL2, KBTBD11, KCNB1, KCNG1, KCNK13, KCNK9, KCNN2, KCNQ2, KCTD14, KCTD16, KCTD7, KDM5A, KHDRBS3, KIAA1586, KIF15, KIF17, KIF21B, KIF3A, KIF5A, KIF5C, KIFAP3, KIZ, KLF15, KLF2, KLF8, KLHL15, KLHL20, KLHL7, KPNA5, KRABD5, L3MBTL3, LANCL1, LCA5, LCLAT1, LEPR, LIG4, LIN52, LIPJ, LIPT2, LIX1L, LMBRD2, LMTK2, LNPK, LRAT, LRCH3, LRGUK, LRIF1, LRP12, LRRC3, LRRC37B, LRRC49, LRRC57, LRRC8C, LRRIQ1, LRRIQ3, LSM11, LTBP2, LVRN, LYRM9, LYSMD1, LYSMD3, LYSMD4, LYST, LZTS3, MAGED4B, MAGEE1, MAGEH1, MAN1C1, MANEA, MAP1A, MAP2, MAP2K6, MAP6, MAP9, MAPKBP1, MAPRE2, MATCAP2, MCF2L2, MDH1B, MED23, MED30, MEIS1, MIER3, MINPP1, MIS18A, MITF, MKRN2OS, MKS1, MNS1, MOB1B, MOCS1, MORN2, MORN4, MOSPD1, MOSPD2, MSANTD3-TMEFF1, MSRB3, MSX1, MTBP, MTRF1, MTX3, MUC15, MUC4, MYEF2, MYO7A, MYRF, NAP1L2, NAP1L3, NAP1L5, NDE1, NEDD1, NEK10, NEU3, NGFR, NKD1, NKX2-8, NKX3-1, NKX3-2, NME5, NMNAT2, NMNAT3, NOTUM, NPHP1, NR3C2, NR4A2, NR4A3, NRDE2, NSL1, NSMCE3, NT5C1B, NUDT17, NXF1, NXN, NYAP1, OCRL, OGDHL, ONECUT1, OPTN, OR2B6, OSCP1, OTUB2, OTUD3, P3H1, PABIR1, PACC1, PAG1, PAPLN, PAQR3, PARP11, PCDH15, PCDHA1, PCDHA5, PCDHA7, PCDHA8, PCDHB10, PCDHB13, PCDHB14, PCDHB5, PCDHB7, PCDHB9, PCDHGA10, PCDHGA11, PCDHGA12, PCDHGA4, PCDHGA7, PCDHGA9, PCDHGB1, PCDHGB2, PCDHGB3, PCDHGB5, PCDHGB6, PCDHGB7, PCLO, PCNX4, PCP4L1, PCTP, PDE11A, PDE6D, PDGFRB, PEG10, PELI1, PGBD1, PHF20L1, PIGH, PIK3R5, PITX2, PJA1, PKN3, PLAC1, PLAG1, PLAGL1, PLCG2, PLCL1, PLEKHM1, PLEKHM3, PLEKHO2, PLPPR5, PNPLA8, POC1B-GALNT4, POGLUT2, POLB, POM121C, POMGNT2, POMK, POPDC1, POU3F1, POU3F2, POU4F3, POU5F1, PPARD, PPFIA4, PPM1E, PPP2R5B, PRELID2, PRIMA1, PRKACB, PRUNE1, PSTK, PTCH2, PTPDC1, PUS3, PYGO1, QNG1, R3HCC1, RAB11FIP2, RAB23, RAB2B, RAB32, RAB3A, RAB6B, RAB8B, RAB9B, RABGGTA, RAET1G, RAPGEF2, RASSF5, RBM11, RBM14, RBM14-RBM4, RBM22, RBM23, RCAN1, RCBTB1, RCBTB2, RDH12, RECK, REEP2, RFLNA, RGCC, RGL1, RGMA, RGS2, RGS9, RHEBL1, RIBC2, RIC8B, RIMOC1, RIN3, RIT1, RLN1, RMDN2, RND1, RNF182, RNF19B, RNF6, RNFT1, RNFT2, RO60, ROPN1L, RORA, RP2, RSPH4A, RTL5, RTTN, RWDD3, SAAL1, SACS, SAGE1, SALL2, SAMD15, SAMD8, SAMD9, SAMTOR, SAXO6, SCAI, SCAND3, SCML2, SCN8A, SDE2, SDHAF4, SEC22A, SEMA3G, SEMA4F, SEMA6C, SERPINB9, SERPINI1, SERTAD1, SESN3, SFTPB, SGCB, SGSM1, SGTB, SH2B3, SHLD1, SHOX2, SHROOM1, SIRT4, SKA1, SKP2, SLAIN1, SLC12A6, SLC13A4, SLC18A2, SLC22A15, SLC22A16, SLC22A17, SLC23A2, SLC25A4, SLC25A42, SLC30A3, SLC30A4, SLC31A2, SLC35A5, SLC36A1, SLC37A2, SLC37A3, SLC45A4, SLC49A4, SLC60A2, SLC67A2, SLC8A3, SLC8B1, SMC1B, SMG8, SMIM3, SMPD1, SNAPC1, SNIP1, SNN, SNX10, SNX18, SOAT1, SORBS1, SP110, SP9, SPACA9, SPATA31H1, SPATA7, SPC25, SPEF2, SPINDOC, SPON2, SPRTN, SPRY3, SPRY4, SPSB4, SPTBN4, SPTY2D1, SSUH2, ST3GAL2, ST3GAL3, ST8SIA5, STAC2, STAMBPL1, STARD5, STAT2, STIMATE, STIMATE-MUSTN1, STK17A, STOML1, STOX1, STPG1, STRIP2, STX11, STX1B, STXBP4, STXBP6, SUFU, SYN1, SYNM, SYP, SYT11, TAL2, TANGO6, TARS3, TATDN3, TBC1D19, TBC1D2, TBC1D22B, TBC1D31, TBPL1, TBX5, TCAF1, TCF19, TCN2, TCTN2, TENM1, TERF2IP, TES, TGM1, THAP1, THAP10, THEMIS2, THUMPD1, TIGD2, TIGD3, TIPE3, TLCD4-RWDD3, TLE4, TLL2, TMCC2, TMED7-TICAM2, TMED8, TMEM128, TMEM132B, TMEM144, TMEM151A, TMEM158, TMEM169, TMEM17, TMEM170B, TMEM171, TMEM179, TMEM182, TMEM184C, TMEM209, TMEM237, TMEM25, TMEM263, TMEM39A, TMEM47, TMEM67, TMEM81, TMOD2, TMPRSS5, TMT1B, TNFAIP3, TNFRSF11A, TPST1, TPST2, TRA2A, TRAF1, TRAF6, TRAM1L1, TRANK1, TRIM21, TRIM23, TRIM36, TRIM68, TRIM72, TRIM9, TRPV4, TSNAXIP1, TSPAN33, TTBK2, TTC33, TTC5, TTPA, TTPAL, TUB, TUBB2A, TUBB3, TUBB4A, TULP3, UBLCP1, UCP1, ULBP1, ULBP2, ULBP3, UNC13C, USB1, USH1C, USP30, VAMP4, VASH1, VWA5B2, VWF, WDCP, WDR17, WDR47, WDR91, WRAP53, XRRA1, YIPF4, YOD1, YPEL2, ZBED8, ZBTB38, ZBTB41, ZBTB8B, ZC3H6, ZC3HC1, ZCCHC24, ZCCHC4, ZDHHC11B, ZDHHC13, ZEB1, ZFAND4, ZFAT, ZFP14, ZFYVE1, ZIC3, ZKSCAN4, ZKSCAN5, ZKSCAN8, ZNF10, ZNF100, ZNF107, ZNF112, ZNF18, ZNF180, ZNF182, ZNF211, ZNF222, ZNF225, ZNF227, ZNF23, ZNF230, ZNF234, ZNF235, ZNF273, ZNF280A, ZNF280B, ZNF281, ZNF287, ZNF319, ZNF322, ZNF346, ZNF354C, ZNF382, ZNF391, ZNF404, ZNF417, ZNF419, ZNF420, ZNF430, ZNF432, ZNF445, ZNF449, ZNF45, ZNF461, ZNF483, ZNF484, ZNF491, ZNF510, ZNF527, ZNF530, ZNF540, ZNF543, ZNF559, ZNF568, ZNF569, ZNF570, ZNF585B, ZNF611, ZNF613, ZNF614, ZNF615, ZNF620, ZNF644, ZNF658, ZNF678, ZNF680, ZNF681, ZNF697, ZNF709, ZNF713, ZNF714, ZNF718, ZNF730, ZNF736, ZNF737, ZNF772, ZNF774, ZNF776, ZNF790, ZNF821, ZNF829, ZNF852, ZNF91, ZRANB1, ZSCAN12, ZSCAN20, ZSCAN26, ZYG11B

Column: pone.0262378.s009.xlsx-50_nM_ful_up-T47D
Caption: RNA-seq differential expression data for MCF7, T47D, and ZR751 cells treated with CPI-1612, Fulvestrant, or combination.Source data for S3A Fig.(XLSX)  Click here for additional data file
Genes (1120): AASDH, AASS, ABCG2, ABHD10, ABHD13, ABL2, ABRAXAS2, ABT1, ACSL4, ACSL6, ACTRT3, ACVR1C, ACVR2A, ADAMTS19, ADAP2, ADAT1, ADO, ADPRM, AFF4, AGFG2, AGGF1, AGMO, AGO1, AKAP11, AKAP12, AKAP5, AKAP6, AKR1E2, ALG10B, ALS2, AMACR, AMBRA1, AMMECR1, AMPD3, ANAPC10, ANKEF1, ANKRA2, ANKRD18A, ANKRD20A1, ANKRD40, ANKRD42, ANKRD46, ANKRD65, ANO3, ANTXR2, AP1S3, AP4E1, APC, APPBP2, AREL1, ARG2, ARHGAP26, ARHGAP28, ARHGAP42, ARHGEF25, ARHGEF7, ARID4A, ARK2N, ARL13B, ARL4C, ARL5A, ARL5B, ARL6, ARL6IP6, ARMC1, ARMCX1, ARMCX5, ARRDC4, ASAH2B, ASB3, ASB6, ASB7, ASPNAT, ASTE1, ATAD2, ATAD5, ATCAY, ATL2, ATP10D, ATP2A1, ATP6V0A2, ATXN1L, ATXN7, AUH, B3GLCT, B4GALT6, BBS10, BBS5, BBS7, BEX4, BICD1, BLOC1S5, BMAL2, BOD1L1, BORA, BPGM, BRPF1, BSN, BTAF1, BTBD10, BTN2A1, BUD13, C12orf43, C18orf54, C1GALT1C1L, C21orf91, C2CD5, C2orf42, C3orf38, C3orf70, C3orf80, C5orf22, C5orf24, C7orf25, C9orf72, CA13, CAAP1, CACHD1, CAMSAP2, CAND2, CASP8AP2, CBLN1, CCDC121, CCDC126, CCDC136, CCDC138, CCDC15, CCDC174, CCDC28A, CCDC59, CCDC77, CCDC82, CCDC88A, CCNE2, CCNJ, CCNT1, CCP110, CCSAP, CD83, CDC14B, CDC23, CDC37L1, CDC40, CDC5L, CDH19, CDK20, CDK5R1, CDKL5, CDON, CENPC, CENPQ, CEP120, CEP162, CEP170, CEP19, CEP350, CEP44, CEP83, CEP85L, CEP97, CES3, CFAP20, CFAP97, CFHR1, CGGBP1, CHAC2, CHAMP1, CHIC1, CHIC2, CHMP1B, CHRM3, CHRNB2, CHST10, CHST12, CHST7, CHUK, CHURC1-FNTB, CLCN5, CLDN12, CLDND1, CLSPN, CLUL1, CNEP1R1, CNOT3, CNOT8, COQ10A, COQ10B, CPLANE1, CREBBP, CRISPLD1, CRLF3, CROT, CSGALNACT2, CSNK1G1, CSPG5, CSRNP2, CSTF2T, CTH, CTSO, CTTNBP2NL, CUL5, CWC22, CYP2U1, DBR1, DBT, DCLRE1A, DCLRE1B, DCP1A, DCUN1D3, DDHD1, DDN, DDX59, DENND5B, DENND6A, DEPDC1, DEPDC7, DGKE, DHX35, DISP1, DLL4, DMTF1, DNA2, DNAJC12, DNAJC24, DNAJC27, DND1, DNMBP, DOLPP1, DOP1A, DPP8, DPYSL3, DSEL, DTWD1, DTWD2, DUSP11, DUSP18, DYRK3, DZANK1, E2F7, EAF1, EAF2, EDRF1, EFCAB12, EFCAB7, EFNB1, EGR1, EHD3, EID2B, EIF1B, EIF2AK2, EIF2AK3, EIF5A2, ELAVL2, ELOVL3, ELOVL4, ELOVL7, EML5, EML6, ENDOD1, ENOX2, ENPP4, ENPP5, ENTPD7, EOGT, EPC2, EPDR1, EPHB1, ERCC3, ERCC4, ERCC6, ERCC6L2, ESCO2, ESF1, ETAA1, ETS2, EVC, EXO1, EXOC8, EXOG, EXOSC9, F2R, F2RL1, F3, FAM124A, FAM169A, FAM174A, FAM184A, FAM221A, FAM222A, FAM222B, FAM76B, FAM78A, FAM91A1, FAM9C, FANCB, FANCM, FASTKD1, FBXL3, FBXO10, FBXO21, FBXO28, FBXO33, FBXO43, FBXO45, FBXW7, FGFR1OP2, FICD, FIGNL1, FKRP, FMNL2, FNDC3A, FNIP2, FOXD1, FOXD3, FOXI3, FRMD5, FRS3, FYN, FYRD1, FZD8, FZD9, GABPA, GAD1, GCH1, GCNT1, GDPD1, GFPT1, GID4, GINS3, GIT2, GJA3, GJC1, GLCE, GLIPR1L2, GMCL1, GNE, GNG7, GOLGA8H, GOLPH3L, GOLT1B, GON4L, GOSR1, GPALPP1, GPAM, GPATCH11, GPATCH2, GPR156, GPR161, GPR176, GPR27, GPRASP2, GPRC5B, GRK5, GRPEL2, GSC, GTF2B, GTF2H2, GTF2H2C, GTF2H3, GTF3C3, GTPBP10, GTPBP8, HACE1, HAND1, HAS3, HAUS3, HAUS6, HBEGF, HCFC2, HEATR6, HELB, HELZ2, HERC3, HERPUD2, HHEX, HIRA, HLA-DMB, HMG20A, HMGCLL1, HMGCR, HMGXB4, HOXB6, HPSE, HSD17B11, HSD17B7, HSF2, HSPA13, HSPA1A, HSPA1B, HSPA2, HYCC2, HYDIN, IFI27, IFIT1, IFIT2, IFIT5, IFNGR1, IFT56, IGSF9B, IKZF5, IL10RA, IL17RD, IL20RB, ILDR1, IMMP1L, IMPA1, ING3, INPP4A, INPP5E, INSIG2, INSM2, INSR, INTS14, INTS15, INTS2, INTS7, IQCC, IRS2, ISL2, ISY1, JAG1, JMY, JRKL, KAT6A, KATNAL1, KATNBL1, KBTBD11, KBTBD6, KBTBD7, KBTBD8, KCNJ15, KCNN2, KCNN3, KCTD12, KDM4A, KDM4D, KDSR, KHDRBS3, KIAA0825, KIAA1143, KIAA1586, KIAA1958, KIDINS220, KIF14, KIF3A, KIF3B, KIF3C, KIF5B, KLF15, KLF5, KLHDC1, KLHL11, KLHL15, KLHL2, KLHL20, KLHL42, KLHL8, KLHL9, KPNA5, KRR1, KRT222, LACC1, LAMA2, LAMC3, LCA5, LCLAT1, LEMD3, LIFR, LIG4, LIN52, LIN7C, LIN9, LIPT2, LIX1L, LMBRD2, LMO2, LMTK2, LNPK, LONRF1, LOXL1, LPCAT2, LRGUK, LRIF1, LRP12, LRP6, LRRC57, LRRC58, LRRC8C, LRRIQ1, LRRIQ3, LSM11, LSM6, LYPD6, LYPD8, LYSMD1, LYSMD3, LYSMD4, MAFG, MAGEE1, MAML1, MANEA, MAP2K6, MAP3K2, MAP4K5, MAP9, MAPK8, MAPKBP1, MAPRE2, MASTL, MATCAP2, MBD5, MBIP, MCM10, MCM9, MDGA2, MED1, MED12L, MED13, MED27, MED30, MEI4, MERTK, METTL14, METTL4, MEX3B, MFAP3, MFAP3L, MFHAS1, MIER3, MINDY2, MINPP1, MISO1, MITF, MKRN2OS, MKS1, MLNR, MMGT1, MMS22L, MOB1B, MON1B, MOSPD2, MPHOSPH9, MPZL3, MRPL44, MSANTD3-TMEFF1, MSANTD4, MSX1, MTBP, MTF2, MTFMT, MTMR6, MTRF1, MTX3, MXD1, MYEF2, MYNN, N4BP2L1, NAF1, NAP1L2, NAPG, NATD1, NCOA7, NECAP2, NEDD1, NEIL3, NETO2, NEXMIF, NFATC3, NHLRC2, NKD1, NKIRAS1, NKX3-1, NLGN4X, NLRC5, NOVA1, NPAS2, NPTX1, NR4A3, NRDE2, NSL1, NSMCE3, NSUN3, NTS, NUP133, NUP50, OBI1, ODAD2, ODAD4, ODF2L, OLFML2B, ONECUT1, ONECUT2, OSBPL11, OSBPL8, OSTM1, OTUB2, OTUD1, OTUD6B, OTUD7B, OTULIN, OTX1, OXGR1, OXNAD1, PABIR1, PACC1, PACRGL, PAPOLG, PAQR3, PARG, PAX6, PAXIP1, PCDH18, PCDH20, PCDHA11, PCDHA2, PCDHA4, PCDHA5, PCDHB1, PCDHB11, PCDHB13, PCDHB2, PCDHB3, PCDHB4, PCDHB6, PCDHB7, PCDHGA1, PCDHGA2, PCDHGA4, PCDHGA6, PCDHGA7, PCDHGB1, PCDHGB2, PCDHGB5, PCNX4, PDCD7, PDCL, PDE12, PDK4, PDP1, PDXP, PDZD8, PELI1, PET117, PEX2, PGBD1, PGBD2, PGF, PGM2L1, PHF20L1, PIGA, PIWIL2, PJA1, PKD2, PKN2, PLAG1, PLAUR, PLEKHM3, PLK4, PLK5, PLPP6, PMAIP1, PMP22, POC5, PODXL, POGLUT2, POLB, POLK, POLR1F, POLR3A, POLR3F, POLR3G, POM121, POM121C, POMGNT2, POMK, POU3F2, POU4F3, PPM1E, PPP1R3C, PPP1R8, PPP2R1B, PPTC7, PPWD1, PRDM10, PRDM4, PRKACB, PRKX, PRPF18, PRXL2C, PSMC3IP, PSTK, PTAR1, PTCH2, PTCHD1, PTER, PTGER2, PTPDC1, PTPN9, PTPRE, PTS, PWWP2A, PYGO1, QNG1, QSOX2, R3HCC1, RAB11FIP2, RAB21, RAB23, RAB2B, RAB3A, RAB40A, RAB8B, RAD17, RAD54B, RAD54L2, RAG1, RANBP6, RAPGEF6, RASGRP1, RASSF8, RB1CC1, RBAK, RBBP5, RBM11, RBM22, RBM48, RBSN, RC3H2, RCBTB1, RDH12, REEP2, RELT, RFK, RFX7, RGL1, RGL4, RGP1, RGPD8, RGS2, RGS9, RHEBL1, RIC8B, RICTOR, RIMOC1, RIMS4, RIOK1, RIPK1, RIPPLY3, RLN1, RMC1, RMDN2, RNASEL, RNF111, RNF144A, RNF166, RNF2, RNF20, RNF6, RNF8, RNGTT, ROPN1L, RPGR, RPIA, RPRD1B, RPRM, RPS6KA2, RPS6KB1, RPS6KL1, RRAGD, RRP1B, RSPH4A, RTTN, RUBCN, RUNDC3B, SACS, SAMD8, SAMD9, SAMD9L, SAMTOR, SAV1, SAXO6, SCAI, SCML2, SCN4A, SCN9A, SDE2, SEC24A, SEC24D, SECISBP2L, SELL, SENP2, SENP5, SERPINI1, SESTD1, SFXN1, SGCB, SGO1, SGTB, SH2B3, SH3BGRL2, SH3PXD2B, SHOX2, SHPRH, SHQ1, SHROOM1, SIKE1, SIMC1, SIPA1L2, SIRAL1, SIRT1, SKA1, SKP2, SLC10A7, SLC12A6, SLC15A2, SLC16A1, SLC22A15, SLC22A16, SLC23A2, SLC25A4, SLC25A44, SLC26A2, SLC2A12, SLC30A6, SLC35A5, SLC35B4, SLC35D1, SLC36A1, SLC41A1, SLC45A4, SLC4A1AP, SLC60A1, SLC60A2, SLC67A2, SLC9A9, SLC9B2, SLCO5A1, SLF1, SLF2, SLU7, SMAD5, SMARCAD1, SMC5, SMCO4, SMG8, SMIM13, SMIM15, SMN2, SNAPC1, SNIP1, SNPH, SNRK, SNRNP48, SNX16, SOBP, SOCS7, SORBS1, SP4, SPARC, SPART, SPDL1, SPEF1, SPICE1, SPIN4, SPINDOC, SPMIP4, SPRTN, SPRY2, SPRY4, SPTY2D1, SRRD, SRSF4, SRSF6, ST3GAL3, STAM, STAMBPL1, STK38L, STOX1, STX11, STX16, STXBP1, SUSD5, SYNM, SYNRG, TAF13, TAF1A, TAF2, TAF3, TAF4B, TAGLN3, TANGO6, TAOK1, TATDN3, TBC1D13, TBC1D22B, TBC1D31, TBCCD1, TBP, TBPL1, TCEAL9, TDG, TENT4A, TENT4B, TENT5A, TEX15, TEX30, TFCP2L1, TGDS, TGS1, THAP1, THAP10, THEMIS2, THUMPD1, TIMM23B, TIPIN, TIRAP, TJAP1, TLL1, TLL2, TLR1, TLR3, TLR6, TMCC2, TMED7-TICAM2, TMED8, TMEM128, TMEM161B, TMEM170A, TMEM170B, TMEM171, TMEM184C, TMEM209, TMEM216, TMEM263, TMEM39A, TMEM68, TMEM74, TMF1, TMOD2, TMTC3, TNFAIP3, TNFRSF9, TNKS, TOR1AIP1, TP53TG3, TPST1, TRA2A, TRAF6, TRAFD1, TRAK2, TRAM1L1, TRANK1, TRIB2, TRIM2, TRIM21, TRIM23, TRIM68, TRMT11, TRPM6, TRUB1, TSC22D2, TSHZ1, TSPAN19, TTBK2, TTC33, TTC5, TTI2, TTLL11, TTPAL, TUBD1, TUBGCP3, TUBGCP5, TULP3, TVP23B, TXNRD3, TYW3, UBE2D1, UBE2W, UBE3A, UBN2, UHMK1, ULBP2, ULBP3, ULK2, USP30, USP37, USP42, USP45, USP49, UTP15, UTP20, VPS37A, VPS53, WASHC2A, WDCP, WDR17, WDR19, WDR36, WDR47, WDR7, WNT3, XK, YARS2, YIPF5, YOD1, YPEL1, YPEL2, ZBTB11, ZBTB39, ZBTB41, ZBTB43, ZBTB49, ZBTB6, ZC2HC1A, ZC3H12C, ZC3HC1, ZCCHC14, ZCCHC4, ZCCHC7, ZCCHC9, ZDBF2, ZDHHC13, ZDHHC17, ZFHX4, ZFP37, ZFP82, ZFYVE27, ZGRF1, ZHX1-C8orf76, ZIC3, ZKSCAN8, ZMYM1, ZNF100, ZNF117, ZNF133, ZNF136, ZNF211, ZNF221, ZNF222, ZNF224, ZNF225, ZNF227, ZNF23, ZNF230, ZNF25, ZNF254, ZNF26, ZNF267, ZNF268, ZNF280A, ZNF280B, ZNF280C, ZNF287, ZNF300, ZNF304, ZNF318, ZNF322, ZNF335, ZNF354C, ZNF365, ZNF382, ZNF419, ZNF420, ZNF426, ZNF430, ZNF431, ZNF445, ZNF45, ZNF451, ZNF461, ZNF483, ZNF490, ZNF492, ZNF507, ZNF518A, ZNF527, ZNF529, ZNF568, ZNF569, ZNF614, ZNF618, ZNF620, ZNF626, ZNF646, ZNF671, ZNF676, ZNF681, ZNF684, ZNF697, ZNF699, ZNF711, ZNF721, ZNF724, ZNF727, ZNF729, ZNF730, ZNF74, ZNF746, ZNF77, ZNF770, ZNF793, ZNF805, ZNF829, ZNF830, ZNF85, ZNF850, ZNF883, ZNF90, ZNF91, ZNF92, ZNF98, ZRANB1, ZSCAN12, ZSCAN20, ZSCAN25, ZSCAN26, ZSWIM3, ZSWIM5, ZUP1, ZXDA
